Paper: PMC12029988
Gene lists read by software from the paper's tables and supplementary files (Rummagene). Names were converted to human gene symbols, whatever the organism studied; row order is not kept.

Column: pharmaceutics-17-00401.nxml-Table_1-Formula_No; pharmaceutics-17-00401.nxml-Table_3-Formula_No
Genes (6): ATP5PF F2 F3 F5 F7 F8
